Paper: PMC6436215 (part 7 of 8)
Gene lists read by software from the paper's tables and supplementary files (Rummagene). Names were converted to human gene symbols, whatever the organism studied; row order is not kept.

Column: 13073_2019_626_MOESM2_ESM.xlsx-NCM-Unnamed_50
Genes (89): CEP78, CLDN9, CLSPN, CTCF, DCTN4, DET1, DLGAP5, DNMT1, EED, EIF4EBP1, EPC1, ESR2, EXOC6, EXT2, FAM13B, FOXA3, GATA2, GGA2, GPX8, GYPC, H2AC13, H3C4, HABP4, HAT1, HMGCS2, HNF4A, HPRT1, HSPA14, HUWE1, IDH1, IFNA14, IGF2BP3, ILF2, ITGA5, JAK1, JUNB, KDM2B, KIF26A, LAMB1, LIN52, LOX, LPAR2, MAPK8, MASTL, MED23, MITF, MPHOSPH10, MRPL1, MRPS15, MTF2, NADK2, NCOA6, NECAP2, NMUR2, NOP58, OAS1, PAK1, PALS1, PAPOLA, PDSS1, PEX11A, PHB1, PLPP2, PLXND1, POLH, PPP3CC, PSME1, PTGES, RBP4, REL, RHOV, RINT1, RPL35, RPL37A, RPL4, S1PR3, SAP30, SHC2, SKP2, SNRPC, STARD13, STC2, TFPI, TIMM44, TRADD, UBQLN1, UQCRQ, VAMP3, VRK1

Column: 13073_2019_626_MOESM2_ESM.xlsx-NCM-Unnamed_51
Genes (86): CEP89, CNOT1, CNTRL, CTSV, DCUN1D4, DGKI, DMAP1, DNMT3B, EHMT1, ELAVL1, ESRRG, EXOC6, EZH2, F3, FBN1, FZD5, GATA3, GMNN, GSTO1, H2AC15, H3C6, HAUS8, HEXB, HMOX1, HNF4A, HNF4G, HSPA1B, ID2, IHH, IL6R, IL6ST, ING2, JAM3, KDM5C, KIF2C, KIF5B, LAMA1, LAMC1, LPAR1, LPAR5, MAPK9, MBD4, MCM2, MED30, MRPL11, MRPS2, MTOR, MYBL2, MYO1C, NCOA1, NDUFA2, NOP9, NR1H3, NR2F6, NRAS, PAK1, PAK4, PARP2, PEX1, PEX7, PIK3AP1, PPARA, PPP2R5B, PRKACB, PRKD1, PTGS2, REL, RING1, RPL7L1, RPS12, RPS18, RXRA, SEC22C, SEC24A, SEMG1, SNAP25, SOCS1, SOD1, SPDL1, STARD8, TCF3, TGFBR2, TOMM22, UGDH, UQCRH, YY1

Column: 13073_2019_626_MOESM2_ESM.xlsx-NCM-Unnamed_52
Genes (84): CHD3, CNOT7, COL17A1, CWC22, DET1, DMAP1, DNA2, E2F1, ELOA, ELP1, ETFA, EZH2, F5, FBN1, FBXO5, GFPT1, GLMN, H1-4, H2AC16, H3C7, HABP4, HNF4G, HNRNPR, HSD17B2, HSPA4L, HTRA1, IDI1, IL22RA1, INPP4B, ITGA7, JADE1, KCNF1, KDM7A, KIF3A, KIF3C, KIF4A, KLC3, LAMB1, LGALS1, LSM4, MAP4K4, MASTL, MCM7, MRPL13, MRPS25, MVD, MYBL2, MZT2B, NAGLU, NCOR1, NDUFS2, NR2C2AP, NR4A1, NSUN2, PAK6, PCGF5, PEX11A, PF4, PHC3, POLR3K, PPARGC1A, PPP3CA, PRKAR1A, PSMB8, QTRT1, RPS18, RPS28, RRAS, RXRA, SDC4, SEC24D, SERPINA10, SERPINE2, SIRT1, SNRNP200, SOCS5, SRC, SRSF1, SUMO3, TGFBR2, TOP2A, TRIO, TRMT1, YAP1

Column: 13073_2019_626_MOESM2_ESM.xlsx-NCM-Unnamed_53
Genes (81): CHEK1, CNOT8, COL3A1, DDX21, DGKD, DNAJC8, DNMT1, E2F2, EPC1, EPS15, ETFB, EZR, F7, FGF1, FLNC, GLYCTK, GNMT, H2AC17, H2BC11, H3C8, HMOX1, HPGD, ID1, IFI27, IL13RA1, IL2RG, INSR, ITGB5, ITPK1, KAT6B, KCNH2, KIF3C, KIFC1, KLF4, KLHL12, KPNB1, LATS2, LOX, MAN1A1, MBD4, MCM8, MET, MRPL14, MRPS35, NADK2, NCOA1, NDUFS6, NECTIN2, NELFCD, NR2F6, NR4A2, ORAI2, PAIP1, PEA15, PFKFB2, PHC3, PHF2, PRKAR2B, PRKCD, PRXL2B, RAB27A, RAB5C, RPS25, RXRA, S100A10, SDC1, SERPINC1, SERPINE1, SETDB2, SF3B3, SOD1, SPARC, STAT3, STX10, SYDE2, TGFB2, TGM1, TIMP1, TPM1, UBA1, UPP1

Column: 13073_2019_626_MOESM2_ESM.xlsx-NCM-Unnamed_54
Genes (85): CHEK2, CPSF7, CTCF, DDX46, DGKI, DNMT3B, DVL2, ECT2, EPS15L1, ESRRA, F13A1, FABP1, FANCM, FHL2, FOXG1, GPC2, GRB14, H2BC12, H3C10, HMGB1, HS3ST1, ICAM1, IFIT2, IL6ST, ILF2, IMPA2, ING2, ITPKB, JAG2, JAM3, KAT7, KCNV1, KIFC1, KNL1, KNTC1, LAMA1, LAMC1, LGALS1, LIN52, LRP1, MBOAT1, MCL1, MDC1, MRPL58, MRPS5, MT2A, NCOA1, NCOA3, NEURL1, NFKBIA, NOTCH3, NTSR1, P2RX4, PAFAH2, PAN3, PARVA, PHC2, PIK3AP1, PKP4, PMPCB, POLR1B, PSMD6, PTGES, RAB7A, RPS28, SDC1, SDC4, SERPINH1, SF1, SF3B6, SH3KBP1, SLC27A3, SMC3, SOX9, SPARC, STXBP1, SULT2A1, SYDE1, TAF11, THBS1, TIMP2, TP63, TPM1, TPM4, UBE2M

Column: 13073_2019_626_MOESM2_ESM.xlsx-NCM-Unnamed_55
Genes (82): CHTF18, CTCF, CWC22, DIAPH3, DNAJC8, DTYMK, EBF1, EHMT2, ERCC1, ETFA, F5, FBXW7, FDPS, FLNA, FYN, GPC5, GUSB, H2AC25, H3C11, HNRNPH1, IDH1, IFITM3, IHH, ING2, INO80C, INSR, ITGAV, ITPKC, KALRN, KAT8, KNTC1, LCLAT1, LEMD3, LGALS1, LGALS3BP, LIN9, MAD1L1, MAGOH, MED23, MGST1, MIB2, MRPL9, MRPS9, MYH9, NCOR1, NFATC3, NFRKB, NRF1, NUP160, PCTP, PEX11A, PFKFB2, PICALM, PKD2, PLA2G4D, PLBD1, PNP, PPP1CC, PSMD8, PTGES2, RPS29, SDC4, SEC11C, SF3A1, SFI1, SHC4, SLC5A6, SMC4, SMPD1, SRGN, SRSF10, SYDE1, TAF5, TBL1X, TF, TJP1, TK1, TNS3, TPX2, UBQLN2, WDR5, WNT5A

Column: 13073_2019_626_MOESM2_ESM.xlsx-NCM-Unnamed_56
Genes (81): CEP43, CLSPN, CTF1, DLG1, DLGAP5, DNER, E2F1, EDNRB, EPC1, F7, FAAP20, FANCC, FGF18, FLNC, GAR1, GPKOW, H3C12, HMGCS2, HNRNPUL1, IHH, IL15, IMP3, IRF6, ITGB1, ITSN1, JAG2, KALRN, KAT2B, KCNMB3, KIF11, LIF, LIG1, LMNB1, LOX, LPIN1, LRP5, LSS, MAP3K3, MAPK14, MED30, MOGAT3, MRE11, MRPS7, MRRF, MYLK, NFATC3, NOTCH3, NR2F6, NSD2, NUP210, PDE9A, PGR, PIK3AP1, PIK3CD, PLA2G15, PLPP2, PNPLA7, PPP2R5C, PTPN6, RAB11FIP2, SAFB, SEC61A1, SFI1, SKP2, SNRNP40, SOD1, ST6GALNAC5, SYDE1, TAF9B, TGFB3, THOC5, THRA, TLE3, TNFRSF10A, TNRC6C, TOP2A, TRADD, TUBB, UTP6, WNT10A, WRN

Column: 13073_2019_626_MOESM2_ESM.xlsx-NCM-Unnamed_57
Genes (81): CLU, CTSV, DLGAP5, DNA2, DOK1, E2F2, EEF2, EXO1, FABP1, FAM13B, FANCD2, FGFR4, FN1, GATAD2A, GINS3, GRIA2, HMGB1, HNF1A, IL6ST, INCENP, INSR, IRF8, KAT8, KCNF1, KDELR3, KDM5C, KIF11, KIF18A, KIF26A, LCLAT1, LIN54, LOXL1, MAD2L1, MAD2L2, MAOA, MAP1LC3B, MAPK8, MCM2, MED6, MERTK, MMP14, MSH2, MTIF2, MYB, NECAP2, NFKBIA, NRF1, NSDHL, NUP107, NXF1, ORC1, PEX11A, PIWIL1, PKLR, PLOD3, PNPLA6, PNPLA7, POLR3K, PPARGC1B, PPP3R1, RAB23, SDC1, SF3A2, SKP1, SMARCB1, SNRPA, SPARC, STAT3, STS, TCF3, TEAD2, THRA, TNFRSF21, TOP3A, TRIB3, TRPC4AP, TTR, TUBA4A, TUBB6, VARS1, WNT4

Column: 13073_2019_626_MOESM2_ESM.xlsx-NCM-Unnamed_58
Genes (79): CNOT1, CWC22, DLL1, DNMT1, DVL2, EHMT2, EIF3G, FANCA, FANCB, FANCE, FGF9, FLAD1, GAB2, GDI1, GMNN, GUCY1A1, HNF4A, HRH3, IL7, ISG20, ITGA6, ITPR3, KCNG3, KDM6A, KIF11, KIF14, KIF23, KIF4A, LAMB1, LDHD, LIN9, LRP1, MAGOH, MAPK14, MAPK9, MCAT, MCM6, MET, MMP2, MTF2, MYBL2, NAAA, NAGLU, NCOA3, NGF, NT5C2, NUCLEOLIN, NUP133, NUP210, OASL, OGT, PARP1, PEX13, PMM1, POLR1C, POMC, PPP3CC, PRKCD, PRMT5, PTAFR, PTGES, RAF1, SGMS2, SKP2, SLC24A5, SMARCD3, SRGN, STT3A, TDP1, TIMM17A, TK1, TNFAIP6, TNFRSF25, TP53RK, TRAP1, TUBB2A, UAP1, UGCG, VHL

Column: 13073_2019_626_MOESM2_ESM.xlsx-NCM-Unnamed_59
Genes (77): CNOT7, DBT, DNA2, DNMT3B, DYNC1H1, EIF3I, EME1, FANCE, FANCG, FARSA, FGFR4, FOXA3, GAS6, GNL3, GRB14, GUCY1B1, HNF4G, IFNA14, IL7R, ITGA2, JUNB, KALRN, KDM7A, KIF15, KIF18A, KIFC1, KMT2C, LAMC1, LONP2, LRP5, LUM, MASTL, MDC1, MDH2, MED23, MMP14, MTO1, MYH9, NAPA, NCAPD3, NCOR1, NCSTN, NDC1, NMT1, NUP210, PABPN1, PARD3, PARP2, PCSK9, PFKFB2, PI4K2B, PPA1, PPP2CB, PRKAB1, PRKCE, PRPF3, PTPN6, QPRT, RAB11A, RAP1A, SGPL1, SLC25A13, SLC25A5, SNU13, ST3GAL2, TAP1, TGFB3, TNRC6C, TOP2A, TPM1, TRADD, TUBB2A, UBE2G2, UGP2, VAMP3, VIM, WDR3

Column: 13073_2019_626_MOESM2_ESM.xlsx-NCM-Unnamed_60
Genes (76): CNOT8, DCLRE1A, DNAJC2, DYNC1LI1, E2F1, ELOVL2, ENY2, FANCG, FANCI, FBN1, FH, FZD5, GBP1, GTF3A, H2AX, H2AZ2, IHH, IL10, ILK, ITGB4, KCNMB2, KIF18A, KIF24, KIF26A, KLHL12, KMT2A, LAMP2, LPAR2, LRP2, MAML1, MCL1, ME1, MEAF6, MED25, MMP14, MSN, MT2A, MYBL2, MYO9B, NCAPG2, NCOA6, NDUFA12, NDUFB2, NFATC3, NR3C1, NUP43, PCK1, PI4K2B, PIAS3, PLCB3, PLK1, POLR2G, PPP2R1A, PRKAB1, PROCR, PSMA4, PTPRN2, RAB27B, RAD9A, RGS4, SCP2, SGPP2, SLC30A2, SMARCB1, SRSF6, ST3GAL3, STING1, TIAM1, TUBA4A, TUBB2B, USE1, VAMP7, VDR, WDR3, WDR46, WNT5A

Column: 13073_2019_626_MOESM2_ESM.xlsx-NCM-Unnamed_61
Genes (76): COPS3, DDX21, DSC3, E2F2, EEF1A1, EPC1, EXOSC10, FANCL, FANCM, FBXO5, FMOD, GAB2, GFPT2, H2AX, HACL1, HAT1, IL2RG, ITGA3, ITGB6, KDM1B, KIF20B, KIF26A, KIF2C, KLHL2, KNL1, LEMD2, LGALS1, LRRC8B, LSM4, MAP2K6, MDK, MGST1, MIS18A, MMP16, MPC1, MT2A, MVP, MYL12B, NCAPH, NDUFA8, NFIA, NID1, NOX1, NUP85, OXTR, P3H1, PDE8B, PIAS4, PKP4, PNP, POLR2G, PPIE, PRKD1, PRKX, PTBP1, PTPN12, RAB10, RAB3D, RALGDS, RHOA, SDHA, SLC2A1, SLC39A5, SMARCC1, SSR1, ST3GAL6, TOP2A, TRAPPC4, UBE2G2, USF2, VIM, WDR46, WNT3, WNT5B, XPO5, YY1

Column: 13073_2019_626_MOESM2_ESM.xlsx-NCM-Unnamed_62
Genes (71): COPS4, DICER1, DYNLT1, ECT2, EIF3I, ESCO2, EZH2, FANCM, FBXO5, FBXW11, FZD5, GBA1, GLS, H2AC6, HBS1L, HDAC2, INSR, IP6K2, ITGA5, ITGB7, KIF13B, KIF4A, KLHL25, LAMA5, LEMD3, LIFR, MAP2K6, MAPK3, MBOAT1, MED10, MGST2, MSH6, MTREX, MYB, MYH10, MYL6, NCAPH2, NDUFAB1, NEDD4, NPR2, NR1H3, NRF1, ORC1, PARVA, PFKP, PHF2, PLCB1, PLK1, POLQ, POLR2I, PPP1R13L, PRMT5, PROS1, RAB11A, RAB12, RABGGTA, RCC2, RTN4, SDHC, SLC45A2, SNRPF, SP1, ST6GALNAC3, TAF1, TRIM56, TUBA4A, UBE2J2, VIM, WNT7B, XPO5, YARS1

Column: 13073_2019_626_MOESM2_ESM.xlsx-NCM-Unnamed_63
Genes (72): CEP43, CTCF, DLG1, ECT2, EHMT1, EIF4EBP1, EXO1, F2R, FASN, FGD1, GAK, GMIP, GNA12, H2BC5, HDAC6, HLTF, IRF8, ITGAV, IVL, KIFC1, KLHL42, KMT2C, LCK, LMNB1, LOXL1, LPAR1, MAP3K1, MBOAT1, MCAT, MED20, MSL1, MT-ND1, MYL9, NADK2, NCOA1, NDC80, NFKB2, NID1, NOL11, NR2C2AP, NUP85, P3H1, PAPOLA, PFN2, PIAS1, PICALM, PMVK, POLR1H, POLR2G, PPARG, PPT1, PRKAA2, PRPF3, PTPN1, RAB40B, RAB8B, RAD51, RHOD, RPA2, SEC13, SLC11A2, SOD1, SPTLC2, SUZ12, TADA3, THRA, U2AF1, UBE2H, USE1, XPOT, YARS1, YY1

Column: 13073_2019_626_MOESM2_ESM.xlsx-NCM-Unnamed_64
Genes (70): CWC22, DLGAP5, EHMT1, EHMT2, EXOSC10, F2RL2, FAAP24, FBXL15, FGFR1, GALNT12, GEMIN2, GNB5, GPLD1, H2BC11, HMGB2, ILK, IRS2, ITGB1, JUNB, KALRN, KMT2A, KNL1, KNTC1, LFNG, MAPK3, MATN3, MBD4, MCM2, MED23, MFAP1, MLST8, MTA1, MYO5A, NAT2, NCOA3, NDUFAB1, NEK2, NME7, NOLC1, NR2F6, NR3C1, PAIP1, PCBP2, PHKB, PKM, PLAT, POLR1H, POLR2I, POLR3E, PPP1CA, PRDX2, PRKRA, RAB11A, RAB6A, RASA3, RFC3, RHOF, RHOQ, RPL4, SEC31A, SLC22A5, SQLE, SRC, TAF4B, TGFB1, TNRC6C, UBE4A, UPF3B, WDR48, YARS1

Column: 13073_2019_626_MOESM2_ESM.xlsx-NCM-Unnamed_65
Genes (68): CWC27, DLL1, ELP4, ENY2, F2R, FADS2, FANCA, FBXO4, FLNC, GAPDHS, GINS1, GNG11, GRAP2, H2BC12, HNRNPH1, IMPDH2, ITSN1, KALRN, KDM4A, KNL1, KNTC1, LAMB3, LIN52, LPAR5, MBOAT1, MCM2, MCM3, MED30, MIS18BP1, MITF, MOGAT3, NCAPH, NDUFAB1, NDUFB1, NFATC3, NID1, NIPBL, NOP14, NRAS, NSDHL, PDE10A, PHKG2, PLAUR, PLK2, PNP, PPP2R5E, PRDX1, PRKAA1, PRKAB1, PSMA3, RET, RGS20, RGS6, RHOU, RPL10, RPS15A, RXFP4, SCARB2, SERPINE2, SLC30A2, ST6GALNAC1, TAF5, TFRC, THBS2, USP7, WNT5A, ZBTB17, ZEB1

Column: 13073_2019_626_MOESM2_ESM.xlsx-NCM-Unnamed_66
Genes (68): DAXX, DNA2, EPB41L1, EPC1, FANCC, FBL, FBXW11, FBXW7, GCNT3, GDI1, GMNN, GNG12, GRB2, H3C1, HNRNPR, INPP5B, JAK1, KDM4C, KISS1R, LBR, LEMD3, LIN52, LIPC, LMNB1, MAN1A1, MCM6, MED6, MMAB, MYBL2, MYH9, NDC80, NDUFB11, NDUFB9, NFKBIA, NOP2, NT5E, NUDT4, NUF2, ORAI2, ORMDL1, PALS1, PDE4D, PIAS3, PLXND1, POLR2I, PPP2CB, PPP3CA, PRKAA2, PRKX, PROC, PSMB1, RGS4, RHOV, RORC, RPL24, RPS29, SDC2, SDHA, SEC11C, SGO1, SLC5A6, SYK, TEX10, THOC5, TIMM17A, VHL, WTAP, ZEB1

Column: 13073_2019_626_MOESM2_ESM.xlsx-NCM-Unnamed_67
Genes (66): DBF4, DR1, EPC1, EXO1, FANCD2, FBXO7, FEM1B, FERMT2, GK, GNPDA1, GPC6, GRB7, H3C2, HAT1, HUWE1, ITGA7, KLF4, KLK3, LAMA1, LEMD3, LIG1, LNX1, MAD2L1, MAOA, MAOB, MCM9, MMACHC, MTMR3, MYL12B, MYLK, NAPA, NDUFS6, NEDD1, NOP53, NOTCH3, NR1H3, NUMA1, OPTN, ORMDL3, P3H1, PDGFRB, PIAS4, POLR3E, PPIB, PRKAA1, PRKCA, PRKCI, PRPF3, PRPF6, PSMB2, RMI2, RPL4, RPS3A, RPS6KA3, RPS6KB2, SDHC, SELENOS, SHC1, SLC47A1, SLC5A8, TEAD3, TIMM50, TIMP1, TNRC6C, XAB2, ZMAT5

Column: 13073_2019_626_MOESM2_ESM.xlsx-NCM-Unnamed_68
Genes (63): DEK, DSG3, EZH2, EZR, FANCE, FGF2, FOS, GPAT4, GPX1, GRM8, H1-4, H3C3, HARS1, ILF2, ITGB5, KLF5, LAMB1, LFNG, LMNB1, MAD2L2, MAP2K6, MAPK3, MDC1, MOCS3, MSLN, MYB, MYL6, NAGK, NAXE, NEK2, NELFCD, NOP58, NR1I2, NT5C2, NUP155, OSBPL3, PAFAH2, PARVA, PLCG1, PNP, PPARG, PREX1, PRKAG2, PRPF39, PSMC3, PSMD3, PTPN1, PYGO2, RPS18, RRN3, S1PR1, SERP1, SH2D2A, SHC4, SMPD1, SORT1, SP1, STARD3, TEC, TLN1, TOMM40, TRAP1, ZBTB17

Column: 13073_2019_626_MOESM2_ESM.xlsx-NCM-Unnamed_69
Genes (66): DLGAP5, DYNLT1, FANCA, FANCG, FN1, FYN, FZD3, GPD1L, GSTO1, H3C4, HDAC6, HLTF, HMGCS2, ITSN1, JADE1, LAMB3, LAMC1, LSM4, MAPK11, MASTL, MBD2, MEAF6, MED25, MED30, MGAT5, MT-ND1, MTHFR, MYBL2, MYO9A, NCALD, NFYB, NPM1, NR4A1, NRTN, NUP85, OIP5, ORAI2, PARVB, PDE8A, PEX1, PHC2, POLR2G, POLR2L, PPP2R5C, PRKX, PSMD10, PTBP1, PTPN1, PUM2, RCOR1, RIN2, RPS25, SAFB, SGPP2, SHC1, SKP1, SNX2, SORBS3, SP3, SYCP2, TNFRSF21, TPM2, TRIM63, UQCR10, UTP15, ZMAT5

Column: 13073_2019_626_MOESM2_ESM.xlsx-NCM-Unnamed_70
Genes (67): DMAP1, E2F2, FANCC, FANCI, FBLIM1, FYN, FZD5, FZD7, GPD2, GSTP1, H3C6, HMGCS1, HNF4A, INPP5B, KAT2B, KIF1A, LAMC2, LATS2, MBIP, MCM2, MCM6, MDH2, MED20, MED6, MGST1, MOGAT3, MYB, NADK2, NCOA3, NCOA6, NET1, NINL, NR1H3, OSTM1, PAPOLA, PCCB, PCOLCE2, PEX10, PFKM, PKD2, PKP1, POLR1H, POLR2I, PPA2, PPARGC1A, PPP3CA, PSMD3, PTPRF, RAB5A, RAD51, RECK, RELA, RPS29, RRAS, SET, SLC29A3, SLC5A6, SMAD3, SPAG9, SPARC, SPRR3, THRB, TRPC1, TYR, UCKL1, WDR43, ZFPM1

Column: 13073_2019_626_MOESM2_ESM.xlsx-NCM-Unnamed_71
Genes (65): DNA2, ECT2, FANCE, FBLN1, FBXO5, GAB2, GAK, GPAT4, GPI, H3C7, HABP4, HMMR, HNF4G, ITGA11, KHDRBS3, KIF5B, LAMP1, LCAT, MCM3, MCM6, MCM9, MED23, MEN1, MMP7, MSX2, MUC17, NCOA2, NCOR1, NDC80, NIPBL, NR1H3, NR2C1, NR2F6, PARD6A, PCNA, PEX7, PFDN2, PFN2, PGM1, PLK4, PRDX4, PRKAA2, PRKD3, PROC, PUM1, RAD51, RAD51AP1, RAE1, RBMX, RHOA, RICTOR, SCRIB, SDC4, SF1, SPOPL, SPP1, SPTB, SPTLC2, STAM, TBC1D1, TOMM40, TRPC3, UGT8, UQCRQ, WDR75

Column: 13073_2019_626_MOESM2_ESM.xlsx-NCM-Unnamed_72
Genes (62): DNMT1, EGLN3, FANCG, FBXO30, FBXO9, GAS1, GEMIN2, GPX6, GRB10, H3C8, HBEGF, HSPA14, ICOSLG, ITGA4, LEMD2, LFNG, LOX, LRP1, MCM6, MCM9, MED30, MIS18A, MOGAT3, MRPL11, MT-ND4, MYB, NDUFAB1, NEDD1, NFATC3, NR2C2, NR4A1, NSD3, NSF, PDK3, PFN2, PIK3AP1, PIM1, PLA2G15, PLAT, POLA2, PRKAG2, PRKCB, PRNP, RBMX, RDH10, REL, RHOC, RNGTT, RPS26, RXRA, SERPINE1, SETDB1, SF3B1, SRGAP1, STK24, STXBP2, TAF6, TGFB1, TYMS, UCKL1, VDAC3, YEATS4

Column: 13073_2019_626_MOESM2_ESM.xlsx-NCM-Unnamed_73
Genes (62): CEP43, DNMT3B, EHMT1, FBLN1, FBXW7, GEMIN7, GNA11, GSTA1, H3C10, HARS1, HLA-A, HUWE1, IHH, ITGA5, LGR5, LIN9, LSM10, MCM7, MGA, MITF, MRPL18, MRPS14, MTHFR, NAT2, NCAN, NDUFB9, NEK2, NFKBIA, NSUN6, NUDT4, NUP107, PAFAH2, PIK3CB, PKD2, PLAUR, PLK1, PMVK, POLD3, POLR2L, PRKRA, PROS1, PSMC3IP, RCOR1, REV1, RHOG, ROR2, RPA1, RXRA, SART1, SDR16C5, SIN3A, SLC2A1, SMG5, SRGN, STK26, TBXA2R, TGFB1I1, TNS4, UBE2T, VIM, WASL, WDTC1

Column: 13073_2019_626_MOESM2_ESM.xlsx-NCM-Unnamed_74
Genes (59): CEP43, DR1, ELP4, FBLN2, FOXG1, GM2A, GNAI2, GSTA2, H3C11, HDAC6, IFI35, IL10, ING2, ITGA7, LGR6, LSM8, MAD2L1, MIS18A, MMP24, MRRF, MSH6, MYB, NCF4, NDUFAB1, NDUFV1, NIPBL, NSD2, NTHL1, NUP153, ORMDL3, PAG1, PLB1, PNP, POLE2, POLR2I, PPP1R15A, PRKD1, PRPF39, PSMC4, RAB27A, RHOJ, RPA3, RPL4, SAE1, SDC1, SIN3A, SKP2, SLC7A1, SMAD3, SMARCC1, SMG7, SRM, STS, TCF12, TLR4, TXN, ULK3, WDR1, WDTC1

Column: 13073_2019_626_MOESM2_ESM.xlsx-NCM-Unnamed_75
Genes (60): DROSHA, EPC1, FBXO4, FLNB, GEMIN2, GNB3, GOLGA1, GSTA3, H3C12, HIPK2, IFITM3, IL13, ITSN1, KHSRP, LPAR2, MAD2L2, MAGOH, MIS18BP1, MSH2, MT2A, MTA1, MTF2, NAT2, NDUFB10, NMU, NOTCH3, NOX1, NUP107, NUP155, NUP85, PAFAH1B3, PDPK1, PLPP2, POLE3, POU4F1, PPIL4, PRKCE, PRKD3, PRPS1, PSMD1, PTPN1, RAB8B, RPS11, RRAS, RRM1, SENP1, SIN3A, SIRT1, SMAD7, SNAPC4, SNRNP200, SQLE, SRD5A3, STAM, SYK, TCF4, TNFRSF10B, UGT8, UNC13D, WNT11

Column: 13073_2019_626_MOESM2_ESM.xlsx-NCM-Unnamed_76
Genes (59): E2F1, EZR, FBXO5, FZD5, GINS1, GNG11, GOT1, GUCY1A2, HMGCS1, IL1A, IL2RG, ILK, JADE1, LAMA1, LPAR5, MAPK10, MME, MSH6, MVP, MYBL2, NAT10, NDUFB7, NPAS2, NR0B2, NR1H3, NT5C2, NUP188, NUP35, ORC1, PALS1, PCBD1, PI4K2B, PPIP5K1, PPM1D, PPP1CA, PRC1, PRNP, PSMA3, PSMD8, RAB27A, RAB8B, RAD17, SEC13, SETDB1, SF3B5, SMG1, SNRNP200, SNRPB, SNRPG, SP100, SRP54, SURF1, TBL1XR1, TLN1, TNKS, TUBB2A, USP12, USP6NL, WWP1

Column: 13073_2019_626_MOESM2_ESM.xlsx-NCM-Unnamed_77
Genes (60): E2F2, FANCC, FBXW7, GATA2, GINS2, GNG2, GOT2, HEY2, HMGCS2, IL1B, IMPDH2, INPP5D, KAT6B, LARS1, LRP5, MAPK9, MRE11, MRPS5, MSL1, MYH9, NCAPD3, NCAPH, NCOA2, NDUFB9, NPSR1, NR2F6, NUAK1, NUP37, NUP43, ORMDL2, PCSK9, PDE9A, PIK3AP1, PPP2R5C, PRIM1, PROS1, PSMB5, PTK2B, PYGB, RAB8B, RANBP2, RGS20, SEC24A, SF3A3, SF3B5, SIRT1, SMG5, SNW1, SOX4, SOX9, SPTB, SRC, TALDO1, THRB, TNFRSF10A, TRPC1, TTC21B, TUBB6, VEGFD, VWF

Column: 13073_2019_626_MOESM2_ESM.xlsx-NCM-Unnamed_78
Genes (59): CEP43, EBP, FANCE, GATA3, GINS3, GNG7, GTF3C2, HNF4A, HNRNPUL1, IL6ST, INSR, KAT7, KCTD6, LARS2, MAOA, MED20, MSL2, MYL9, NCAM1, NCAPG2, NCOA6, NDC80, NDUFS7, NR0B2, NR4A1, NUP107, NUP54, NUP88, ORMDL3, PDPK1, PI4K2B, PIK3CB, PPP2R5E, PRKCI, PSMD10, PTPN1, RAB11A, RBBP7, RECK, RHOBTB1, ROBO1, SEC24D, SH2B3, SIAH1, SMAD1, SMG7, SPI1, SRSF1, SRSF10, STAT1, SUMO1, TK1, TUBA1A, UCHL1, UGDH, VAV1, VTI1A, XRCC2, ZYX

Column: 13073_2019_626_MOESM2_ESM.xlsx-NCM-Unnamed_79
Genes (57): ECT2, FANCG, GDI2, GEMIN2, GINS4, GPAM, GTF3C5, HNF4G, HSPA14, IL7, IRF8, KAT8, KIF1B, LOX, MAP3K8, MED23, MTA1, MYLK, NCAPH, NDE1, NECTIN1, NEIL2, NEK2, NELFCD, NR4A1, NUP54, NUP85, OFD1, OLA1, PANK1, PHKG2, PIK3R2, PIM1, PRDX1, PSMD3, PSMD5, PXN, RAB6A, RET, RHOBTB2, RHOQ, SDC2, SEC31A, SH3KBP1, SIRT1, SMC3, SNRNP200, SRP54, SRSF2, TBL1X, TEC, TIMP2, TP73, TUBA1B, USP11, WIF1, WWP1

Column: 13073_2019_626_MOESM2_ESM.xlsx-NCM-Unnamed_80
Genes (55): EHMT1, FANCM, GEMIN2, GINS1, GMNN, GPAT4, HDAC1, HSD17B10, HSPA1B, IL7R, KALRN, KIF11, KPNB1, LOXL1, MAPK3, MED30, NCAPH2, NCOA1, NECTIN2, NEDD4, NEK2, NFIC, NINL, NIT2, OIP5, ORC3, ORMDL3, P2RY1, PAIP1, PARP4, PIK3AP1, PIK3R3, PIP5K1A, PRKAG2, PSMD7, PYGL, RACGAP1, RGS16, RGS6, RHOBTB3, ROBO1, SDC3, SH3KBP1, SHC1, SLC29A1, SNRNP200, SRP68, SRSF5, TBL1XR1, TFAM, TNFRSF1A, TXN, UGDH, WNT11, WNT5A

Column: 13073_2019_626_MOESM2_ESM.xlsx-NCM-Unnamed_81
Genes (55): EHMT2, FBLN1, GEN1, GINS3, GTF3A, GTSE1, HES1, HSPA14, ICOSLG, ILK, KCNC1, KIF15, LARS1, MAD1L1, MAX, MFAP1, NDC80, NEDD1, NEK2, NEK6, NFATC3, NFIX, NIPBL, NOS3, ORC3, OXER1, PAN3, PARD3, PAXIP1, PCK1, PIK3R3, PKMYT1, PLCB3, PRPF40A, PTBP1, RAD1, RASA3, RPS6KB2, S100B, S1PR3, SAE1, SDCBP, SLC39A14, SMPD1, SNRNP200, SNRPC, SRP72, SUGP1, SUPT16H, TDG, TFB2M, TRIO, UGT2B7, UPF3B, YWHAG

Column: 13073_2019_626_MOESM2_ESM.xlsx-NCM-Unnamed_82
Genes (51): CEP43, ENY2, GMNN, GOPC, GTSE1, HAT1, HMGCS1, ID1, IDH1, IRS2, KCNH2, KIF20A, LARS2, MAD2L2, ME1, MTA1, NEDD1, NEK2, NHP2, NID1, NOP14, NOTCH1, NRF1, NUP153, PAK1, PAPOLA, PARD6A, PCNT, PDE9A, PHF8, PKP4, PLCE1, PSMA3, RAD21, RAD51, RELB, SDC2, SDHC, SEC13, SLC27A3, SNRNP40, SNRPC, SNRPF, SPARC, SRSF2, SUZ12, TEAD3, TFDP1, UGCG, USP39, VEGFB

Column: 13073_2019_626_MOESM2_ESM.xlsx-NCM-Unnamed_83
Genes (51): EPC1, FLNB, GPC1, H2AZ1, HAT1, HDAC6, HNRNPF, IDH3G, ING2, ITGA3, KCNQ3, KIF23, LEF1, MBD3, MGST1, MTF2, NEK2, NFRKB, NID1, NPC1, NTSR2, NUF2, NUP155, NUP160, PARD6B, PCBP1, PCK1, PDGFB, PLA2G2A, PLK4, POLE, POLR3K, PSMB1, PSMB6, RAD51, RBMX, RHEB, SDC3, SEC61A1, SLC26A2, SLC27A4, SNRPF, SOCS5, SPRTN, SRGN, SRSF1, TADA1, TAF1A, TBL1X, TK1, TOPBP1

Column: 13073_2019_626_MOESM2_ESM.xlsx-NCM-Unnamed_84
Genes (49): ERCC6L, GATA2, HDAC2, HEYL, HIPK1, HIPK2, IDH1, INSR, ITGA5, JAG2, KCNV1, KIF26A, LPIN1, MRPL1, MYO9B, NCOA1, NFYB, NME4, NR3C1, NUP155, NUP205, ORC1, PARG, PCBP2, PDYN, PEX1, PF4, POLA2, POLQ, PRKAR1B, PSENEN, PSMD12, PTAFR, RAD9A, RHOG, RPA1, SH3KBP1, SMPD1, SNRPG, SPARC, SRSF9, STAM, STS, SYDE2, TAF4, TAF5, TEAD3, TNFRSF10A, TWNK

Column: 13073_2019_626_MOESM2_ESM.xlsx-NCM-Unnamed_85
Genes (50): ESCO2, GATA3, H1-4, H3C1, HMGB2, HNRNPR, IDH3A, ITGA6, KAT7, KIF2C, LCLAT1, LGR5, LPIN2, MRRF, NDUFA6, NELFE, NINL, NRAS, NUDT16, NUP188, OIP5, PAIP1, PARP2, PEX11A, PFDN5, PFKFB2, PIAS4, POLD2, PPA2, PRKCD, PSMD5, PTPN6, RAE1, RNF111, RPA3, RPS6KA1, SLC26A2, SNW1, SOCS5, SRGN, ST3GAL2, STARD13, STXBP2, TARS2, TBL1X, TERF2, TET2, TNFSF10, UPF3B, VAV1

Column: 13073_2019_626_MOESM2_ESM.xlsx-NCM-Unnamed_86
Genes (50): EXO1, GEMIN2, H2BC11, H3C2, HMGCS1, HSPA9, IDI1, ITGB1, KAT8, KIF4A, LDHD, LRP6, LSM10, MSX2, NDUFB11, NFATC3, NIPBL, NUP85, OGG1, PABPN1, PAN2, PDS5A, PEX7, PFKP, PHB1, PIK3R2, PLIN2, POLD3, PRKCD, PRKCZ, PSMD7, RAB11A, RBL1, RPS6KA3, RPS6KA6, SENP1, SMAD2, SOD1, SPARC, ST3GAL2, SURF4, TCF3, TFAM, TFDP1, TGFB1I1, TIAM1, TNFRSF21, UBE2D1, USP6NL, WDR43

Column: 13073_2019_626_MOESM2_ESM.xlsx-NCM-Unnamed_87
Genes (51): EZH2, GFUS, GINS3, H3C1, H3C3, HMMR, IFI30, ILK, KDM2A, KDSR, KIFC1, LSM8, MAOB, MAP3K1, MX1, NDUFB2, NFIB, NSD3, NUMA1, OIP5, PAK3, PARP1, PCK1, PFKFB2, PHB2, PKD2, PLK4, PMPCB, PMVK, POLE, PRKX, PSEN2, PTBP1, RAB3A, RCC2, RRAS, RXRA, SIRT1, SMAD4, SRF, ST3GAL2, ST3GAL3, SYDE1, TDP1, TFDP1, TIMM17A, TLN1, TOP1, UPF3B, VPS72, WDR74

Column: 13073_2019_626_MOESM2_ESM.xlsx-NCM-Unnamed_88
Genes (49): FANCA, GMNN, H3C2, H3C4, HNRNPF, IMPDH2, INO80, KIF3C, KIF5B, KMT2A, MAPRE2, MBOAT1, MED25, MYH11, NDUFB7, NOTCH3, NUMB, NUP153, ORC1, PAXIP1, PCM1, PCSK9, PIK3AP1, PKM, PNP, POLE2, POLR1B, POLR2F, PRKAB1, PTCD3, PTPRF, RAB3D, RFC2, RTN4, SIN3A, SMAD1, SMARCD3, SRPK1, ST3GAL6, STOM, TGFB1I1, TGFB3, THRB, TLE3, TNPO1, TOPBP1, UGT8, USP1, WDR33

Column: 13073_2019_626_MOESM2_ESM.xlsx-NCM-Unnamed_89
Genes (45): FANCC, GOLGA2, H3C3, H3C6, HNRNPH1, INO80C, INO80E, KLC1, KNL1, MCAT, MEF2C, MRPL1, NAT2, NDUFS7, NSF, NUP153, NUP155, PCNT, PDCD4, PLPP2, POFUT2, POLR1D, POLR3K, PPP1R12A, PPP2R3B, PTPN3, QPRT, RAD23B, RCC2, RFC5, RHOB, S100A10, SIRT1, SMARCA5, SPRY2, SRSF11, ST6GALNAC3, SYDE1, THBS2, TK1, TOMM40, TPP2, TRPC1, USP9X, WNT11

Column: 13073_2019_626_MOESM2_ESM.xlsx-NCM-Unnamed_90
Genes (48): FANCE, GOLGB1, H3C4, H3C7, HSPA14, INO80D, KAT2B, KNTC1, LAMA1, MDH2, MME, MRPS7, NECTIN1, NEIL2, NUBP2, NUP188, NUP43, PCOLCE, PDE9A, PDS5A, PLK4, PNPLA7, POLR3E, PPIP5K1, PPP2CB, PPP2R5D, PRKCI, PTPN6, RBBP6, RBP2, RFC3, RHOV, RPS6KB2, SDCBP, SKP2, SMC3, SRSF2, ST3GAL2, TBCB, THBS2, TIMP1, TOP2A, TRA2B, TUBB6, UBA2, UPF2, WDR20, ZC3H8

Column: 13073_2019_626_MOESM2_ESM.xlsx-NCM-Unnamed_91
Genes (45): FANCG, GOPC, H3C6, H3C8, HSPA1B, IP6K2, KCTD6, KPNA5, LAMB1, LBR, MED25, MMP2, MT-ND1, NGLY1, NMU, NUP133, NUP54, PDGFRA, PHF8, PIGU, POLA2, POLR3K, PRC1, PREB, PRKX, PSEN1, PTPN1, RAB11A, RBM17, RHOB, RING1, RRN3, SEMA3A, SETDB1, SMG1, SNRNP200, SRSF7, ST3GAL6, THBS2, TIMP2, TRMT6, TUBG1, UBA2, UPF3B, WTAP

Column: 13073_2019_626_MOESM2_ESM.xlsx-NCM-Unnamed_92
Genes (45): FANCM, GORASP2, H3C10, H3C7, HSPA4L, IRF6, KHDRBS1, LAMC1, LEMD2, LEMD3, MGST1, MOSPD2, MTHFR, NR1D1, NRP1, NUP210, OIP5, PDGFRB, PKMYT1, PKP1, POLD3, PPA1, PRKAB1, PSMA3, PSTPIP1, PXN, RAB3A, RBM22, RMI2, RORC, SEC11C, SERPINE1, SGPP2, SNRPF, SOX9, ST6GALNAC3, SUMO1, TIMP2, TIMP3, TNS3, TTC5, U2AF1, VIM, XPA, YY1

Column: 13073_2019_626_MOESM2_ESM.xlsx-NCM-Unnamed_93
Genes (44): FBLN1, GPC1, H3C11, H3C8, ID1, ITSN2, KHDRBS3, LATS2, LEO1, LMNB1, MOGAT3, MRPS27, MYB, NR1H3, NUDC, NUP43, ORC2, PDHB, POLA1, POLDIP3, POLE, PPP1CC, PRXL2B, PSMB1, PSMB6, RAB11A, RAB4A, RAB8B, RND1, RNGTT, SGK1, SGK2, SGPP2, SMARCB1, SNRPG, SRF, TBCD, TBL1X, TLN1, TPM4, UPF3B, UTP18, YWHAQ, ZEB1

Column: 13073_2019_626_MOESM2_ESM.xlsx-NCM-Unnamed_94
Genes (43): FBXO4, H3C10, H3C12, HEYL, IFI30, JAG2, KIF5A, LFNG, LGALS1, MAD2L2, MPC1, MRPS5, NCF4, NUP85, OAS1, OGG1, ORC3, PDK1, POLE, POLE2, POLR2D, PRMT3, PSMB6, PSMD5, PTK2B, RAB3A, RALB, RET, RPA2, RXRA, SH3KBP1, SLC27A4, SMAD6, SMC1A, SNW1, SRSF4, TBL1X, TCP1, TLR4, TRPC1, USP39, WDR33, YY1

Column: 13073_2019_626_MOESM2_ESM.xlsx-NCM-Unnamed_95
Genes (44): FBXO5, H2AC6, H3C11, HMGCS1, ING2, JARID2, KPNB1, LGALS3BP, LMNB1, MBD4, MRPS33, MTOR, NDUFB11, OAS2, ORAI2, ORC1, PARD3, PCNT, PFDN2, POLE2, POLE3, POLR2G, PRMT5, PSMD5, PSMD7, RAB11A, RAB3D, RHEB, RHOB, RPA3, SDC1, SHC1, SMAD6, SPOPL, SPTLC2, SRPK1, TBL1X, TDP1, TIMP1, TNFRSF1A, TUBA1A, TUBA1B, WTAP, XPO1

Column: 13073_2019_626_MOESM2_ESM.xlsx-NCM-Unnamed_96
Genes (43): FBXW7, H2AC11, H3C12, HMMR, INO80C, KAT5, LEF1, LIF, LSM4, MCM6, MT-ND1, NCAM1, NOX1, OAS3, P3H1, PAF1, PARD6B, PDS5A, PHC2, POLQ, POLR2I, PPM1A, PSME1, RAB6A, RACGAP1, RAN, RHOBTB1, RHOD, SENP1, SENP2, SLC35D2, SRD5A3, SREBF2, SRRM1, STS, TEAD3, THRB, TLN1, TPM1, TUBB2A, UGCG, XPO5, YEATS4

Column: 13073_2019_626_MOESM2_ESM.xlsx-NCM-Unnamed_97
Genes (43): CEP43, H2AC13, HJURP, ING2, INSIG2, KAT7, LOXL2, LRP1, MASTL, MDC1, MTHFR, NCKIPSD, NPSR1, OASL, PAK3, PARG, PDE6B, PHYH, PIAS4, POU2F1, PRC1, PRMT5, RAB6B, RACGAP1, RAD1, RBM19, RHOC, RHOF, RORC, SENP5, SF3B1, SP100, SRSF1, SSR4, STAG2, TNFRSF10A, TP53BP1, TST, TUBA1A, TUBB2B, TWIST1, UTRN, ZC3H8

Column: 13073_2019_626_MOESM2_ESM.xlsx-NCM-Unnamed_98
Genes (43): FOXG1, H2AC15, HMGCS1, IP6K2, ITSN1, KDM1A, LOXL3, MAFF, MBD2, MEAF6, MUC17, NECTIN3, NR0B2, OSBP, PARP2, PARVA, PDS5B, PIAS2, POLD3, POLR1H, PRIM1, PRKRA, PRPF19, RAD21, RETN, RHOU, RHOV, RPL13A, RRAS, SEC11C, SGMS2, SGO1, SPARC, SRSF11, STARD3, SYNE2, TNFSF10, TUBA1B, TUBA4A, TUBB4A, TYW1, UGCG, VEGFB

Column: 13073_2019_626_MOESM2_ESM.xlsx-NCM-Unnamed_99
Genes (42): GATA2, H2AC16, HMMR, IRF3, JADE1, KDM2B, LPIN1, MBD4, MFGE8, MGA, MUC5B, NFIC, NR1H4, OXER1, PCGF6, PCNT, PHKA2, PIP4K2A, POLE2, PSEN1, PSENEN, PSMA3, RAD51, RHOB, RMI1, RPL14, SARS2, SELENOS, SGPL1, SGPP2, SMC2, SPHK1, SRSF7, STS, SYT8, TUBB2A, U2AF1, UBAC1, UGT8, VASP, VEGFB, VIM

Column: 13073_2019_626_MOESM2_ESM.xlsx-NCM-Unnamed_100
Genes (41): GATA3, H2AC17, ING2, IRF6, KAT6B, LEO1, LPIN2, MBIP, MIS18A, MME, MUCL1, NFIX, NRCAM, PAK1, PCOLCE, PDS5A, PHKB, PLCG1, POLR2I, PSMA4, PSME4, RAD1, RAD9A, RHOH, RPL15, RRM1, SERP1, SERPINE1, SHMT1, SIN3A, SMC4, SPRY2, SRSF9, TAC3, TFDP1, TUBB2B, UBE2D1, UPB1, UPF2, VEGFB, WWTR1

Column: 13073_2019_626_MOESM2_ESM.xlsx-NCM-Unnamed_101
Genes (40): GEMIN2, H2BC5, INO80E, ISG15, KAT7, LIG1, LPXN, MCM2, MMP14, MSH2, NAT2, NHP2, NRTN, PCK1, PDGFRA, PHKG2, PKN3, POLH, PRC1, PSMB5, PTBP1, RAD21, RFC2, RPL19, RSF1, SF3A2, SGK1, SGPP2, SIRT1, SLC11A2, SPTBN1, SUMO3, TBL1X, TIMELESS, TMED10, TUBB4A, UPF1, UPF3B, VIM, WDTC1

Column: 13073_2019_626_MOESM2_ESM.xlsx-NCM-Unnamed_102
Genes (39): GINS1, H2BC12, ITGB4, JADE1, KAT8, LIG3, LSM10, MCM3, MSH6, MT2A, NCOA6, NKX2-2, NTSR2, PFKFB2, PGF, PIAS2, PLK4, POLR2I, PSIP1, PSMB6, PYGO2, RAD51, RFC5, RPL27, SDC1, SH2D2A, SLC67A1, SMAD7, SMG1, SRGN, STXBP2, SUV39H1, TCF3, TOPBP1, TSN, UPF2, UQCRC1, USP39, WDR1

Column: 13073_2019_626_MOESM2_ESM.xlsx-NCM-Unnamed_103
Genes (39): GINS3, H3C1, ITGB6, KAT6B, KDM2A, LSM4, LSM8, MCM6, MSL1, MVP, NDUFA2, NLK, ORMDL3, PHC2, PI3, PIAS4, POLD3, POLR3G, PSMB1, PSMD5, RAB10, RAD54B, RING1, RPL30, SKA2, SLC25A13, SLCO4A1, SNW1, SOCS5, ST3GAL2, SUGP1, TAGLN2, TCP1, TP73, UGDH, UPF3B, UQCRQ, WIPF1, WWOX

Column: 13073_2019_626_MOESM2_ESM.xlsx-NCM-Unnamed_104
Genes (39): COXFA4, GMNN, H3C2, JAG2, KAT7, KDM6A, MAP2K2, MAX, MCM9, MTA1, MYH9, NME4, OXER1, PIAS2, PITPNM3, POLD1, POLE, POLR3GL, PSMB6, PSMD7, RAB14, RCC2, RMI1, RPL32, SKIL, SLC39A1, SP100, SPTLC1, SPTLC2, ST3GAL6, TARS1, TBC1D14, TDP1, TRMT10C, UROD, USP9X, WASL, WNT5A, XPO1
